Paper: PMC10220490 (part 1 of 2)
Gene lists read by software from the paper's tables and supplementary files (Rummagene). Names were converted to human gene symbols, whatever the organism studied; row order is not kept.

Column: mmc6.xlsx-Sheet1-Unnamed_1
Caption: Supplemental Table S6
Genes (786): AASDHPPT, ABCE1, ABRAXAS1, ACIN1, ACOT2, ACTL6A, ACTN1, ACTR2, ACTR3, ACTR3B, ADAM10, ADCY9, ADIPOR1, AGO2, AHSA1, AIMP2, AIP, AKT1, AKT1S1, AKT2, AKTIP, ALG12, AMFR, ANAPC1, ANAPC10, ANAPC16, ANAPC2, ANAPC4, ANAPC5, ANLN, AP1B1, AP1G2, AP1S1, AP2A1, AP2A2, AP3M2, AP4E1, APOE, AQR, ARCN1, ARF6, ARHGEF7, ARID2, ARID4B, ARL14EP, ARMC8, ARPC1B, ARPC2, ARRB2, ARSB, ASCC1, ASH2L, ASPH, ASPM, ATF7IP, ATG16L1, ATG3, ATG5, ATP5F1E, ATP5MC3, ATP5ME, ATP5MG, ATP5PD, ATP6V0A2, ATP6V1A, ATP7A, ATPAF2, ATRX, AURKA, BACC1, BAG2, BAIAP2, BCCIP, BLM, BLOC1S2, BLOC1S4, BLOC1S5, BMS1, BOP1, BPTF, BRCC3, BRD7, BRD8, BRIP1, BTF3, BUB1, BUB1B, BUD31, BYSL, C2CD5, CALM2, CAND1, CANX, CAPN1, CAVIN1, CBL, CBLL1, CBX8, CCDC22, CCDC91, CCDC93, CCNA2, CCNB1, CCNB2, CCND1, CCNT1, CCT2, CCT3, CCT4, CCT5, CCT6A, CCT7, CCT8, CD44, CDC20, CDC26, CDC34, CDC40, CDC42, CDC5L, CDCA8, CDK1, CDK2, CDK5, CDK5RAP2, CDK6, CENPE, CERS5, CFL1, CHAF1B, CHAMP1, CHCHD3, CHCHD4, CHD3, CHD5, CHEK2, CHERP, CHMP1A, CHMP2B, CHPT1, CIAPIN1, CMPK1, CNOT1, CNOT2, CNOT9, COA4, COG1, COG2, COG3, COG5, COG6, COMMD1, COMMD10, COMMD3, COMMD4, COPA, COPB1, COPS2, COPS4, COPS5, COPS6, COPS7A, COPS7B, COQ6, COX15, COX4I1, COX5A, COX5B, COX6A1, COX6C, COX7C, CPLX1, CPSF1, CPSF3, CREB1, CREBBP, CRK, CRKL, CRNKL1, CSNK2A2, CTNNB1, CTR9, CUL1, CUL4A, CYC1, CYCS, CYFIP1, DAP3, DARS1, DAXX, DBT, DCP1A, DCP1B, DCTD, DDX18, DDX20, DDX21, DDX39A, DDX39B, DDX47, DDX49, DDX5, DDX55, DDX56, DDX6, DECR2, DERL1, DHCR24, DHX16, DHX38, DHX8, DICER1, DIS3L, DKC1, DLGAP5, DMAP1, DNAJA2, DNAJC10, DNAJC19, DNAJC2, DNMT1, DNTTIP1, DNTTIP2, DPF2, DTNBP1, DVL3, DYNC1H1, DYNC1LI1, DYNLL1, EBP, ECT2, EED, EEF1A1, EEF1E1, EEFSEC, EGFR, EIF1AX, EIF2AK2, EIF2S1, EIF2S2, EIF2S3, EIF3A, EIF3B, EIF3C, EIF3CL, EIF3D, EIF3E, EIF3F, EIF3G, EIF3H, EIF3K, EIF3M, EIF4A1, EIF4A2, EIF4E, EIF4ENIF1, EIF5B, EIF6, ELMO2, ELP2, ELP3, EMC4, ENAH, ENO3, EPRS1, ERBB3, ERBB4, ERC1, ERCC3, ERCC4, ERLEC1, EXOC3, EXOSC3, FANCD2, FANCI, FAU, FBL, FBXO5, FKBP1A, FKBP4, FTH1, FTSJ3, FUT8, FXR1, G3BP1, GABARAP, GADD45GIP1, GAR1, GATAD2A, GATAD2B, GATC, GBP2, GEMIN2, GEMIN5, GFER, GGA1, GINS1, GINS2, GLA, GLB1, GLE1, GNA11, GNAI2, GNAI3, GNB1, GNL3, GOLGA1, GORAB, GRB2, GSK3B, GSPT1, GTF2A2, GTF2B, GTF2E1, GTF2E2, GTF3C1, GTF3C2, GTF3C3, GTF3C4, GTPBP4, H2AZ2, H2BC18, H4C1, HAUS3, HCFC1, HDAC1, HDAC3, HDAC4, HMGN1, HNRNPA2B1, HNRNPA3, HNRNPH2, HSCB, HSP90AA1, HSP90AB1, HSPA5, HSPD1, HSPH1, HYOU1, IARS1, IDH3A, IFT27, IK, IKBKG, IMMT, IMPA1, INTS11, IPO8, IRAK1, IRS1, IST1, ITGA2, ITGB1, IWS1, JOSD2, KARS1, KATNA1, KDM1A, KIF11, KIF15, KIF20A, KIF23, KIF5A, KIF5C, KMT2A, KMT2C, KNL1, KNTC1, KRAS, KRI1, LAGE3, LAMB1, LAMTOR1, LAMTOR3, LAMTOR4, LAS1L, LDHA, LIMD1, LPCAT1, LRWD1, LSG1, LSM1, LSM3, LTO1, LUC7L3, LYN, MADD, MAEA, MAN1A1, MAP2K3, MAP2K4, MAPK14, MAPK3, MAPK9, MAT1A, MBD1, MBD2, MCM2, MCM7, MED1, MGAT2, MIOS, MLPH, MLST8, MMS19, MPDZ, MRPL1, MRPL10, MRPL11, MRPL12, MRPL13, MRPL14, MRPL15, MRPL16, MRPL17, MRPL18, MRPL19, MRPL2, MRPL20, MRPL21, MRPL22, MRPL24, MRPL27, MRPL28, MRPL3, MRPL30, MRPL34, MRPL37, MRPL38, MRPL39, MRPL4, MRPL40, MRPL41, MRPL42, MRPL43, MRPL44, MRPL46, MRPL47, MRPL52, MRPL53, MRPL54, MRPL55, MRPL58, MRPS10, MRPS11, MRPS12, MRPS14, MRPS15, MRPS16, MRPS17, MRPS18A, MRPS18B, MRPS18C, MRPS2, MRPS22, MRPS23, MRPS24, MRPS27, MRPS33, MRPS5, MT-ATP6, MT-CO1, MTOR, MTX1, MYD88, NAA20, NAT10, NCAPD2, NCAPD3, NCAPG, NCOA2, NCOR2, NDEL1, NDUFA2, NDUFA7, NDUFA8, NDUFA9, NDUFAB1, NDUFAF4, NDUFB1, NDUFB4, NDUFB6, NDUFS2, NECAP1, NEDD8, NELFE, NFKB1, NFKB2, NFKBIA, NHP2, NMD3, NOLC1, NOP10, NOP14, NOP2, NOP56, NOP58, NUB1, NUMB, NUP107, NUP153, NUP155, NUP188, NUP214, NUP37, NUP85, NUP98, NXF1, OAS3, ORC3, ORC4, OSGEP, PACSIN2, PAK4, PBRM1, PDPK1, PES1, PEX11B, PEX13, PFDN5, PHC3, PHF10, PHF5A, PI4KA, PIH1D1, PIK3C3, PIK3CB, PIK3R1, PIK3R4, PMF1, PMPCA, PNO1, POLD1, POLD2, POLE3, POLG, POLR2B, POLR2C, POLR2E, POLR2F, POLR2H, POLR2J, POLR2L, POLR3A, POLR3B, POLR3C, POLR3D, POLR3E, POLR3F, POLR3GL, POP1, POP7, PPIH, PPIL1, PPOX, PPP1CA, PPP1CB, PPP1CC, PPP2R1A, PPP2R2A, PPP2R2C, PPP4R2, PRDX3, PRDX5, PRKAB1, PRKACA, PRKACG, PRMT5, PRPF8, PRPS1, PRPS2, PSMA1, PSMA2, PSMA3, PSMA4, PSMA5, PSMA6, PSMA7, PSMA8, PSMB1, PSMB2, PSMB3, PSMB5, PSMC1, PSMC2, PSMC3, PSMC4, PSMC5, PSMC6, PSMD1, PSMD11, PSMD12, PSMD13, PSMD2, PSMD3, PSMD4, PSMD7, PSMD8, PSMG3, PTPN1, RAB27A, RAB6A, RAB8A, RACK1, RAD23A, RAD23B, RAD51AP1, RAD51C, RAE1, RAF1, RALBP1, RANBP2, RARA, RBBP7, RBM28, RELA, RFC2, RHOG, RICTOR, RING1, RIOK1, RIOX1, RMDN3, RNF123, RNF20, RNPS1, RPL10A, RPL11, RPL12, RPL13, RPL13A, RPL14, RPL15, RPL18, RPL18A, RPL19, RPL21, RPL22, RPL23, RPL23A, RPL24, RPL26, RPL26L1, RPL27, RPL27A, RPL28, RPL29, RPL3, RPL30, RPL31, RPL32, RPL34, RPL35, RPL36, RPL36AL, RPL37, RPL37A, RPL38, RPL3L, RPL4, RPL5, RPL6, RPL7, RPL7A, RPL8, RPL9, RPP25, RPP38, RPS10, RPS11, RPS12, RPS13, RPS14, RPS15, RPS15A, RPS16, RPS18, RPS19, RPS2, RPS20, RPS23, RPS24, RPS25, RPS6KA1, RRAGB, RRAGC, RRAGD, RTF1, RTN3, RYR2, SAE1, SDHA, SDHB, SEC11A, SEC11C, SEC13, SEC16A, SEC23A, SEC61A1, SEPHS2, SEPTIN11, SF3A1, SF3A2, SF3A3, SF3B1, SF3B2, SF3B3, SF3B4, SF3B6, SFPQ, SKA1, SKP1, SLC25A4, SLC25A6, SLMAP, SMARCA4, SMC1A, SMC1B, SMG1, SMG7, SNF8, SNRNP200, SNRPA, SNRPD2, SNRPE, SNX2, SNX5, SOD1, SPAG5, SPTAN1, SRP54, SRRM1, SRSF6, SRSF7, SSR3, STAT5A, STK25, STK26, STX17, STX7, SUMO2, SUN1, SUPT4H1, SYF2, TAF1, TAF12, TAF4, TAF6L, TAF7, THOC1, TIMM13, TMED10, TMED2, TOR1A, TRAPPC12, TRAPPC13, TRIM32, TSLIG3A, TUBA1B, TUBA1C, TUBA4A, TUBB, TXN2, UBA52, UBE2C, UBE2J2, UCKL1, UQCC1, VCP, VDAC1, VIPAS39, VPS16, VPS18, VPS25, VPS26A, VPS33A, VPS39, VPS50, VPS51, WASHC2A, WASHC2C, WDR12, WDR33, YIPF1, YWHAE, ZMYND8

Column: mmc6.xlsx-Sheet1-Unnamed_2
Caption: Supplemental Table S6
Genes (775): ACTN2, ACTR5, ALG5, ALG9, ANAPC2, ANAPC4, ANAPC5, ANAPC7, AP1G2, AP1M1, AP2A2, AP3S1, AP4E1, APP, APPL1, ARPC1B, ARPC2, ARPC5, ARPC5L, ASCC2, ATF7IP, ATP5MC3, ATP5MG, ATP5PO, ATP6V1F, BABAM2, BLOC1S3, BLOC1S5, BPTF, BRD7, BUB1B, CAPNS1, CCT4, CCT6A, CCT8, CDC16, CDC20, CDC23, CDC27, CDC40, CDK1, CDK2, CDK7, CDK9, CDKN1A, CEP55, CHCHD5, CHCHD6, CHMP6, CLU, CNOT9, COA4, COA6, COG2, COG3, COG5, COG6, COG7, COMMD3, COMMD4, COMMD6, COMMD7, COPA, COPB1, COPB2, COPE, COPG1, COPS4, COPS6, COPS7A, COPS7B, COPZ1, COQ9, COXFA4, CPSF2, CPSF7, CSNK2B, CUL1, CUL5, DCAF1, DCAF11, DCAF8, DCP1B, DDA1, DDX47, DDX49, DERL1, DHX38, DTNBP1, DUT, DYNC1LI2, E2F4, EBP, ECI2, EEF1E1, EGFR, EIF3B, EIF3D, EIF3E, EIF3F, EIF3G, EIF3H, EIF3M, EIF4A1, EIF4A2, EIF4ENIF1, ELMO2, ELP6, EMC7, EPN1, EPRS1, EPS15, EPS8, ERCC4, EXOC4, EXOC6, FASN, FBL, FBLL1, FBXO5, FHIP1B, FIBP, FMC1, FOXO3, FTSJ3, FUNDC1, FXR2, GABARAPL2, GAK, GATAD2A, GATAD2B, GEMIN2, GEMIN4, GEMIN7, GEMIN8, GGA1, GGA3, GINS2, GINS3, GIT1, GNAI3, GNAS, GNB2, GNB4, GOLGA4, GPS1, GRK2, GSK3B, GSPT2, GTF3C2, GTF3C4, GTF3C5, GTSE1, H2AX, H2BC18, H4C1, HAUS7, HBS1L, HDAC1, HDAC2, HEXA, HEXB, HMGXB4, HMMR, HNRNPC, HNRNPH2, HSP90AA1, HSP90AB1, HSP90B1, HSPA14, HSPA1B, HSPA2, HSPA4, HSPA5, HSPA8, HSPA9, HSPD1, HSPH1, HYOU1, IARS1, IDH3B, IFT74, ILK, IMPA2, INTS9, ISCA1, ISYNA1, JAK1, KAT7, KDM5B, KIF20A, KIF23, KIF2C, KLC1, KLC2, KMT2C, KMT2D, KPNA2, KRI1, KTI12, LAMC1, LDLR, LEO1, LPCAT3, LSM14A, LSM3, LSM4, MAD2L1, MAP3K4, MAPK1, MAPK3, MAPK8IP3, MARCKS, MARS1, MAT2B, MBD3, MCM3, MCM5, MCM6, MECP2, MED4, MGAT1, MGAT4A, MIDEAS, MIOS, MKI67, MLST8, MMS19, MNAT1, MPHOSPH10, MRE11, MRGBP, MRPL15, MRPL17, MRPL19, MRPL2, MRPL22, MRPL24, MRPL3, MRPL30, MRPL32, MRPL34, MRPL37, MRPL38, MRPL39, MRPL4, MRPL40, MRPL41, MRPL42, MRPL43, MRPL44, MRPL46, MRPL47, MRPL48, MRPL49, MRPL50, MRPL53, MRPL54, MRPL55, MRPL57, MRPL58, MRPL9, MRPS10, MRPS11, MRPS12, MRPS14, MRPS16, MRPS17, MRPS18A, MRPS18B, MRPS18C, MRPS2, MRPS23, MRPS24, MRPS25, MRPS26, MRPS27, MRPS28, MRPS30, MRPS31, MRPS33, MRPS35, MRPS5, MRPS6, MRPS7, MRPS9, MRTO4, MT-ATP6, MT-CO1, MT-CO2, MT-CYB, MTOR, MTREX, MTX2, MYO5A, NAA25, NACA, NBN, NCAPD3, NCAPG, NCAPH, NCKAP1, NDC80, NDEL1, NDUFA8, NDUFAB1, NDUFAF1, NDUFB1, NDUFB5, NDUFB6, NDUFB8, NDUFB9, NDUFS2, NDUFS3, NDUFS7, NDUFS8, NDUFV3, NECAP2, NEU1, NFKBIA, NFKBIB, NHP2, NIFK, NMD3, NOB1, NOLC1, NOP10, NOP14, NOP56, NOP58, NPM1, NUB1, NUBP1, NUF2, NUP107, NUP133, NUP155, NUP188, NUP205, NUP35, NUP54, NUP58, NUP62, NUP85, NUP93, NUP98, NUSAP1, ORC4, ORC5, OS9, PABPC1, PACSIN3, PAFAH1B1, PALS1, PAPOLA, PBK, PBRM1, PCCB, PCNA, PCNT, PDPK1, PDZD11, PEX16, PFDN6, PGAM1, PGR, PHC3, PIK3CB, PIK3R1, PIK3R2, PIP5K1A, PKM, PLCB3, PLCG1, PLK1, PMPCA, PMPCB, PNO1, POGZ, POLD1, POLD4, POLE, POLE4, POLG2, POLR1A, POLR2E, POLR2G, POLR2J, POLR2L, POLR3B, POLR3D, POLR3F, POLR3GL, POLR3H, POLR3K, PPIF, PPP1CC, PPP1R12C, PPP2R1B, PPP2R2C, PPP2R5C, PPP4R3A, PPP5C, PRIM2, PRKAG1, PRKCD, PRKCQ, PRKCZ, PRKRA, PRMT1, PRPF19, PRPF3, PRPF4, PRPF8, PRPS2, PRPSAP1, PRPSAP2, PSMB1, PSMB2, PSMB3, PSMB4, PSMB5, PSMB6, PSMB7, PSMB9, PSMC5, PSMC6, PSMD1, PSMD12, PSMD13, PSMD14, PSMD2, PSMD3, PSMD4, PSMD6, PSMD7, PSMD8, PSME3, PSME4, PSMG4, PTBP1, PTCD3, PTK2, PTPA, PTPN6, PXN, QARS1, QRSL1, RAB11A, RAB27A, RAB5A, RAB6B, RAB8B, RABEP1, RACGAP1, RACK1, RANBP10, RANBP2, RANBP9, RAPGEF1, RARS1, RB1, RB1CC1, RBM15, RBM25, RBM28, RBMX, REL, RELA, REPS1, RFC1, RFC2, RFC3, RFC4, RFC5, RHOA, RHOG, RMI1, RNASEL, RNF2, RNF40, ROCK1, RPA3, RPAP3, RPL10A, RPL11, RPL13, RPL13A, RPL14, RPL15, RPL18, RPL18A, RPL19, RPL21, RPL22, RPL23, RPL23A, RPL24, RPL26, RPL26L1, RPL27, RPL27A, RPL28, RPL29, RPL3, RPL30, RPL31, RPL32, RPL34, RPL35, RPL36, RPL36AL, RPL37, RPL37A, RPL38, RPL3L, RPL4, RPL5, RPL6, RPL7, RPL7A, RPL8, RPL9, RPLP0, RPP30, RPP40, RPS10, RPS11, RPS12, RPS13, RPS14, RPS15, RPS15A, RPS16, RPS18, RPS19, RPS2, RPS20, RPS23, RPS24, RPS25, RPS26, RPS27A, RPS29, RPS3, RPS3A, RPS4X, RPS5, RPS6, RPS6KA3, RPS6KA5, RPS6KB1, RPS8, RPS9, RPSA, RPTOR, RRAGB, RRAGC, RRAGD, RRP12, RRS1, RSL1D1, RTN4, RTRAF, RXRA, RXRB, RYR2, SAP130, SAP18, SAP30, SC5D, SCYL1, SDHB, SEC13, SEC23B, SEC24B, SEC24D, SEC31A, SEC61A1, SEC61B, SECISBP2, SEH1L, SEL1L, SEPSECS, SEPTIN6, SERBP1, SETDB1, SF3A1, SF3A2, SF3B1, SF3B3, SF3B5, SF3B6, SGPP1, SGTA, SH3KBP1, SHOC2, SIL1, SIN3A, SKA1, SKA3, SLC25A5, SLC38A9, SMARCA2, SMARCA4, SMARCC1, SMARCC2, SMARCD1, SMARCE1, SMC2, SMC3, SMC4, SMG7, SNAPIN, SNRNP200, SNRNP70, SNRPB, SNRPD2, SNRPE, SOD2, SPCS3, SPTBN1, SRI, SRP68, SRRM1, SRRM2, SRSF1, SRSF2, SRSF6, SRSF7, SSH1, SSR3, SSR4, SSRP1, STAT1, STAT2, STAT3, STAT5A, STIP1, STK26, STRN3, STX8, SUDS3, SUMF1, SUMF2, SUMO2, SUMO3, SUPT4H1, SUPT5H, SUPV3L1, SYF2, SYK, SYNE1, SYNE2, SYTL2, TACC1, TACC3, TAF1, TAF12, TAF6, TAF6L, TAF7, TAF9, TCP1, TFDP1, TFRC, TGS1, THOC2, THOC3, TIMM10, TIMM23, TIMM8A, TM7SF2, TMED2, TMED4, TMED5, TMED9, TNPO1, TNRC6A, TOMM70, TOP2A, TOPBP1, TOR1AIP2, TP53BP1, TP53RK, TPR, TPX2, TRA2B, TRAF2, TRAPPC5, TRIM56, TSC1, TSC2, TSPAN14, TTC4, TTI1, TUBB, TUBB4B, TXN2, TXNRD2, TYK2, TYMS, U2SURP, UBA2, UBA52, UBAC1, UBAC2, UBC, UBE2C, UBE2D2, UBE2I, UBE2K, UBE2S, UIMC1, UMPS, UPF1, UPF3A, UQCC2, UQCRB, UQCRC2, UQCRFS1, UQCRQ, UROD, USP10, USP33, UTP23, UTP3, UTP4, VAMP2, VAMP4, VAMP8, VAPB, VASP, VAV3, VDAC2, VDAC3, VGF, VIM, VIRMA, VPS18, VPS25, VPS26B, VPS33A, VPS35, VPS36, VPS39, VPS41, VPS52, VPS72, VPS8, VTA1, VTI1A, WASHC5, WDR1, WDR12, WDR18, WDR33, WDR48, WDR77, WDR82, WRAP53, XAB2, XPO1, XPOT, XRCC3, XRN1, YAE1, YIPF6, YJU2, YWHAE, YWHAZ, ZNF217, ZNF687, ZW10, ZWINT

Column: mmc6.xlsx-Sheet2-Unnamed_1
Caption: Supplemental Table S6
Genes (738): ABI1, ABL1, ABL2, ACACA, ACAD9, ACLY, ACTL6A, ACTR2, ACTR3, ACTR3B, ADI1, ADRM1, AFDN, AGO2, AHSA1, AIMP2, AIP, AKT1, AKT1S1, AKT2, AKTIP, AMFR, ANAPC1, ANAPC2, ANAPC4, AP1B1, AP1G1, AP1M1, AP1M2, AP1S1, AP2A1, AP2A2, AP2B1, AP2M1, AP2S1, APP, APTX, AQR, AR, ARCN1, ARFGAP3, ARHGEF7, ARID1B, ARID2, ARID4B, ARL1, ARMC8, ARPC1B, ARPC4, ASF1B, ASH2L, ASPM, ATG4B, ATP2B4, ATP5F1A, ATP5F1C, ATP5F1D, ATP5MC3, ATP5ME, ATP5MG, ATP5MJ, ATP5PB, ATP5PD, ATP6AP1, ATP6V0D1, ATP6V1B2, ATRX, AURKA, BAG2, BAZ1B, BCAP31, BCAR1, BCCIP, BCL2L1, BCL7A, BCR, BECN1, BICD2, BID, BIRC2, BLM, BLOC1S5, BMI1, BMS1, BNIP1, BOP1, BPTF, BRD7, BUB1, BUB1B, BUD31, BYSL, C1GALT1, CALM2, CAV1, CBX8, CCDC22, CCDC91, CCNB1, CCNB2, CCNT1, CCT2, CCT3, CCT4, CCT7, CDC20, CDC34, CDC37, CDC37L1, CDC40, CDC42, CDCA8, CDK1, CDK2, CDK7, CEBPB, CENPE, CEP170, CEP55, CHAMP1, CHCHD3, CHCHD5, CHCHD6, CHD5, CHEK2, CHMP4A, CHORDC1, CHP1, CHPT1, CHTOP, CIAO1, CIAPIN1, CLU, CMC2, COA4, COA6, COG1, COG2, COG6, COPA, COPB1, COPB2, COPE, COPG1, COPG2, COPS3, COPS6, COX11, COX15, COX19, COX4I1, COX5A, COX5B, COX6A1, COX6C, COX7C, COXFA4, CPSF2, CPSF3, CPSF6, CREBBP, CRK, CRNKL1, CRTAP, CSE1L, CTNNB1, CTR9, CUL4A, CWC22, CXXC1, CYB5A, CYC1, CYCS, CYFIP1, DAP3, DCAF6, DCAF7, DCTN2, DCTN4, DCTN5, DDA1, DDB1, DDX1, DDX20, DDX21, DDX49, DDX54, DDX55, DDX56, DDX6, DENR, DHX37, DIS3, DKC1, DLGAP5, DMAP1, DNAAF10, DNAJA1, DNAJA2, DNAJB1, DNAJC10, DNAJC19, DNAJC2, DNAJC7, DNMT1, DNTTIP2, DPF2, DSN1, DTNBP1, DYNC1H1, DYNC1I2, DYNC1LI1, DYNC1LI2, DYNLL1, EED, EEF1B2, EEF1G, EEFSEC, EGLN1, EHBP1, EIF1, EIF1AX, EIF2B2, EIF2S1, EIF2S2, EIF2S3, EIF3A, EIF3B, EIF3C, EIF3CL, EIF3D, EIF3E, EIF3F, EIF3G, EIF3H, EIF3J, EIF3K, EIF3M, EIF4A1, EIF4A2, EIF4E2, EIF5B, ELAVL1, EMC2, EMC3, ENO3, ENY2, EP300, EPRS1, ERBB3, ERC1, ERCC2, ERH, ERO1A, EWSR1, EXOC2, EXOC6, EXOC7, FAU, FBL, FIG4, FKBP4, FN1, FOXRED1, FTSJ3, FUS, FXR1, G3BP1, GADD45GIP1, GAR1, GATAD2A, GATAD2B, GBP2, GEMIN2, GEMIN4, GET4, GFM1, GID8, GLA, GLB1, GLRX5, GNAI3, GNL2, GNL3, GOLGA2, GORASP1, GPAA1, GPC1, GPS2, GRB2, GRWD1, GSK3B, GTF2B, GTF2E1, GTF2F1, GTF2F2, GTF3C1, GTF3C2, GTF3C4, GTPBP4, H2AC1, H2AC18, H2AX, H2AZ2, H3C15, H4C1, HCFC1, HDAC1, HDAC2, HDAC3, HDAC6, HEXA, HLCS, HLTF, HNRNPA2B1, HNRNPA3, HNRNPC, HNRNPK, HRAS, HSCB, HSP90AA1, HSP90AB1, HSPA4, HSPH1, IARS1, IFT22, IK, IKBKG, IMMT, IMP4, IQGAP1, IRS1, IST1, ITGA2, JARID2, KATNA1, KDM1A, KEAP1, KIF11, KIF20A, KIF23, KMT2A, KMT2D, KPNA1, KRAS, LAMA5, LAMB1, LAMTOR1, LAMTOR2, LATS1, LLGL2, LPCAT1, LRWD1, LSG1, LSM1, LSM3, LTO1, LTV1, LUC7L3, MAD2L1, MAEA, MAP2K4, MAPK14, MAPK3, MARS1, MBD1, MBD2, MCM4, MEAF6, METTL3, MKI67, MLPH, MNAT1, MORF4L1, MPHOSPH10, MRPL1, MRPL10, MRPL11, MRPL12, MRPL13, MRPL14, MRPL15, MRPL16, MRPL17, MRPL18, MRPL19, MRPL2, MRPL20, MRPL22, MRPL24, MRPL27, MRPL28, MRPL3, MRPL30, MRPL32, MRPL34, MRPL37, MRPL38, MRPL39, MRPL4, MRPL40, MRPL41, MRPL42, MRPL43, MRPL44, MRPL46, MRPL47, MRPL48, MRPL49, MRPL54, MRPL55, MRPL58, MRPL9, MRPS10, MRPS11, MRPS12, MRPS15, MRPS16, MRPS17, MRPS18A, MRPS18B, MRPS2, MRPS22, MRPS23, MRPS25, MRPS26, MRPS28, MRPS31, MRPS35, MRPS5, MRPS6, MRPS7, MRPS9, MRTO4, MT-ATP6, MT-CO1, MTOR, MYH11, MYO5A, MYO6, NAA10, NAA16, NAF1, NAPG, NBN, NCAPG, NCBP1, NCBP2, NCK1, NCOR2, NDC80, NDEL1, NDUFA10, NDUFA11, NDUFA12, NDUFA13, NDUFA2, NDUFA3, NDUFA5, NDUFA7, NDUFA8, NDUFAB1, NDUFB1, NDUFB10, NDUFB4, NDUFB5, NDUFB6, NDUFB7, NDUFS1, NDUFS2, NDUFS3, NDUFS4, NDUFS5, NECAP1, NELFE, NF1, NF2, NFKB1, NFKB2, NFKBIA, NFYB, NHP2, NIFK, NLE1, NMD3, NOP14, NOP2, NOP53, NOP56, NOP58, NSA2, NUP107, NUP153, NUP155, NUP205, NUP214, NUP37, NUP88, NUP98, NUSAP1, OGT, OPTN, ORC2, ORC3, OTUD7A, OTUD7B, PA2G4, PAGR1, PCNA, PDCD6, PDPK1, PES1, PFDN6, PHF10, PHF5A, PI4KA, PIK3CB, PLK1, PLRG1, PNKP, PNN, PNO1, POLA2, POLD1, POLE3, POLR1A, POLR1E, POLR2B, POLR2C, POLR2D, POLR2E, POLR2F, POLR2G, POLR3A, POLR3B, POP1, POP7, PPAN, PPFIA3, PPIH, PPOX, PPP1CA, PPP1CB, PPP1CC, PPP1R12A, PPP2R1A, PPP2R1B, PPP2R2C, PPP4R1, PPP4R2, PRDX2, PREB, PRKACA, PRKACG, PRMT1, PRPF19, PRPF39, PRPF6, PSMA1, PSMA2, PSMA3, PSMA4, PSMA5, PSMA6, PSMA7, PSMA8, PSMB1, PSMB2, PSMB3, PSMB4, PSMB5, PSMC1, PSMC2, PSMC3, PSMC4, PSMC5, PSMD11, PSMD2, PSMD6, PTK2, PTPN1, PTPN6, PWP1, QKI, RAB11A, RACK1, RAD21, RAD23A, RAD51AP1, RAE1, RALBP1, RB1, RBBP6, RBBP7, RBM28, RBM8A, RCC1, RFC2, RFC4, RHEB, RING1, RIOK1, RNPS1, RPL10A, RPL11, RPL12, RPL13, RPL13A, RPL14, RPL15, RPL18, RPL18A, RPL19, RPL21, RPL22, RPL23, RPL23A, RPL24, RPL26, RPL26L1, RPL27, RPL27A, RPL28, RPL29, RPL3, RPL31, RPL32, RPL34, RPL35, RPL36, RPL36AL, RPL37, RPL37A, RPL3L, RPL4, RPL5, RPL6, RPL7, RPL7A, RPL8, RPL9, RPP25, RPP30, RPS10, RPS12, RPS13, RPS14, RPS15, RPS15A, RPS16, RPS18, RPS19, RPS2, RPS20, RPS21, RPS23, RPS24, RPS25, RPS26, RPS27L, RPS29, RPS3, RPS5, RPS6KA1, RPTOR, RRAGB, RRAGC, RRM2, RRS1, RTF1, RYR2, SEC11A, SEC13, SEC16A, SEC23A, SEC61A1, SEC61B, SEPTIN11, SETD1A, SF3A1, SF3A2, SF3B2, SF3B3, SF3B5, SF3B6, SIN3A, SKIC2, SLC25A6, SMAD2, SMARCA4, SMC1A, SNRPA, SNRPB, SNRPB2, SNRPC, SNRPD2, SNRPE, SRP14, SRP19, SRSF6, SSR3, STAT5A, STIP1, STRIP1, SUPT4H1, TBCB, TBCC, TBCD, TGFBRAP1, TGM2, THOC3, TIMM10, TIMM13, TMED10, TMED2, TNRC6A, TOMM40, TOR1A, TRAPPC10, TRAPPC12, TRAPPC4, TSLIG3A, TSLIG3B, UBA5, UBA6, UBC, UBE2J1, UCKL1, UTP23, UTP3, VCP, VPS33A, WARS2, WDR12, WTAP, XRN1, YIPF1, YWHAE

Column: mmc6.xlsx-Sheet2-Unnamed_2
Caption: Supplemental Table S6
Genes (770): ACSS1, ACTR5, ANAPC2, ANAPC4, ANAPC5, ANAPC7, AP1G2, AP1S1, AP2A2, AP2B1, AP2M1, AP3S1, AP4B1, ARPC1B, ARPC2, ARPC5, ARPC5L, ATP5MC3, ATP5MG, ATP5PF, ATP5PO, ATP6V1A, ATP6V1F, BACE1, BCL2L1, BNIP3, BRD4, BRD7, BRIP1, BUB1, BUB1B, CALM2, CAMK2B, CAMK2D, CCT3, CCT4, CCT7, CDC16, CDC20, CDC23, CDC27, CDC40, CDCA8, CDK1, CDK2, CDK6, CENPE, CEP55, CHCHD5, CHMP6, CMC4, COA4, COA6, COG2, COG3, COG5, COG7, COG8, COMMD9, COPA, COPB1, COPB2, COPG1, COPG2, COPS7A, COPS7B, COPS8, COPZ1, COX19, COX5B, COX6C, COX7C, COXFA4, CPSF7, CRKL, CWC22, CYFIP1, DCAF5, DCTN5, DCTN6, DDA1, DDB1, DDB2, DDX49, DHX37, DLGAP5, DOCK1, DPF2, DUT, DYNC1LI1, DYNC1LI2, DYNLL1, DYNLT1, DYRK1A, E2F4, ECT2, EHD2, EIF2B3, EIF2S1, EIF3CL, EIF3F, EIF3G, EIF3H, EIF3L, EIF3M, EIF4A1, EIF4A2, EIF4G2, EMC3, EMC4, EMC7, EMC8, ENOPH1, EP300, EPN1, ERCC2, ERP44, EXOC8, FASN, FBXO5, FIS1, FKBP4, FOXO3, FXR2, GABARAPL2, GALNT6, GAR1, GATAD2A, GATAD2B, GEMIN4, GFER, GGA1, GIT1, GLB1, GOLGA4, GPS1, GTF2E2, GTF2F1, GTF3C2, GTF3C3, GTF3C4, GTF3C5, H2AX, H2BC1, H3C15, H4C1, HAT1, HCFC1, HDAC1, HDAC2, HDAC3, HDAC6, HEXA, HMGXB4, HMMR, HNRNPA3, HNRNPC, HNRNPF, HOOK1, HOOK3, HSP90AA1, HSP90AB1, HSP90B1, HSPA14, HSPA1B, HSPA2, HSPA4, HSPA5, HSPA8, HSPA9, HSPB1, HSPH1, HTT, HYOU1, IARS1, IFT74, ILK, IPO4, IPO8, IRF9, ISCA1, ITGB1, IWS1, JARID2, KARS1, KAT8, KDM6A, KIF11, KIF15, KIF20A, KIF4A, LAMB1, LAMC1, LAMTOR3, LPCAT3, LSM14A, LSM2, LSM3, LTF, LYN, LYRM7, MAD2L1, MAPK3, MAPK8IP3, MARCKS, MARS1, MB, MBD3, MCM2, MCM3, MCM4, MCM6, MCM7, MEAF6, MECP2, MLH1, MMGT1, MMS19, MNAT1, MPHOSPH10, MRE11, MRFAP1, MRPL10, MRPL11, MRPL13, MRPL14, MRPL15, MRPL16, MRPL17, MRPL18, MRPL19, MRPL2, MRPL22, MRPL24, MRPL27, MRPL28, MRPL3, MRPL30, MRPL34, MRPL37, MRPL38, MRPL39, MRPL4, MRPL40, MRPL41, MRPL42, MRPL43, MRPL44, MRPL46, MRPL47, MRPL48, MRPL49, MRPL50, MRPL53, MRPL54, MRPL55, MRPL58, MRPL9, MRPS10, MRPS11, MRPS12, MRPS15, MRPS16, MRPS17, MRPS18A, MRPS18B, MRPS2, MRPS22, MRPS23, MRPS25, MRPS26, MRPS27, MRPS28, MRPS30, MRPS31, MRPS35, MRPS5, MRPS6, MRPS7, MRPS9, MRRF, MRTO4, MT-CO1, MT-CO2, MT-CYB, MTIF2, MTIF3, MTMR6, MTX2, MYL12B, MYO5A, NAA30, NAA35, NAA50, NAGA, NAPA, NARS2, NBN, NCAPH, NCF2, NCK2, NCKAP1, NCOA2, NCOR1, NDC80, NDEL1, NDUFA12, NDUFA13, NDUFA5, NDUFA7, NDUFA8, NDUFAB1, NDUFAF1, NDUFB1, NDUFB10, NDUFB4, NDUFB5, NDUFB6, NDUFB7, NDUFB8, NDUFB9, NDUFC2, NDUFS1, NDUFS2, NDUFS3, NDUFS4, NDUFS5, NDUFS7, NDUFS8, NDUFV1, NDUFV3, NECAP1, NECAP2, NEU1, NFKBIA, NFKBIB, NIFK, NIN, NKIRAS2, NMD3, NOB1, NOP10, NOP14, NOP56, NOP58, NR3C1, NRAS, NSF, NUBP1, NUDT21, NUMB, NUP35, NUP43, NUP98, NUSAP1, NUTF2, ORC2, ORC3, PABPC1, PAFAH1B1, PAGR1, PARD6B, PARP1, PBRM1, PC, PCID2, PDCD4, PDPK1, PEA15, PES1, PFDN6, PGAM1, PHAX, PHC3, PHF5A, PIGT, PIH1D1, PIK3CB, PIK3R1, PIK3R2, PIK3R4, PIP5K1A, PKMYT1, PLK1, PMF1, POGZ, POLA1, POLA2, POLD1, POLD2, POLD3, POLE4, POLR1A, POLR2B, POLR2E, POLR2G, POLR2H, POLR2I, POLR2J, POLR2K, POLR3A, POLR3B, POLR3C, POLR3D, POLR3GL, PPIB, PPID, PPIF, PPP1CC, PPP1R10, PPP2CA, PPP2R1B, PPP2R2C, PPP2R2D, PPP3CA, PPP4R2, PPP4R3A, PPP5C, PRDX5, PRIM1, PRKACA, PRKAR2B, PRKCA, PRKCD, PRKCQ, PRMT1, PRP4K, PRPF19, PRPF4, PRPF6, PRPF8, PSMB2, PSMB3, PSMB4, PSMB5, PSMB6, PSMB7, PSMB9, PSMC3, PSMC5, PSMC6, PSMD1, PSMD13, PSMD2, PSMD7, PSME3, PSME4, PTBP1, PTCD3, PTPN1, PTPN6, PTPRF, QARS1, RAB10, RAB11A, RAB27A, RAB5A, RACGAP1, RACK1, RAD50, RAF1, RANBP10, RANBP2, RANBP9, RARS1, RBBP4, RBM25, RBM4, RBMX, RBPMS, RBX1, RCOR3, REL, RELA, REPIN1, REPS1, RFC1, RFC3, RFC5, RGS12, RICTOR, RINT1, RNF2, ROCK1, RPA2, RPA3, RPAP2, RPAP3, RPL11, RPL13, RPL13A, RPL14, RPL15, RPL18, RPL18A, RPL19, RPL21, RPL22, RPL23, RPL23A, RPL24, RPL26, RPL26L1, RPL27, RPL27A, RPL28, RPL29, RPL3, RPL31, RPL32, RPL34, RPL35, RPL36, RPL36AL, RPL37, RPL37A, RPL38, RPL3L, RPL4, RPL5, RPL6, RPL7, RPL7A, RPL8, RPL9, RPP30, RPP38, RPP40, RPRD2, RPS10, RPS12, RPS13, RPS14, RPS15, RPS15A, RPS16, RPS18, RPS19, RPS2, RPS20, RPS23, RPS24, RPS25, RPS26, RPS27A, RPS27L, RPS28, RPS29, RPS3, RPS3A, RPS4X, RPS5, RPS6, RPS6KA3, RPS6KA5, RPS6KB1, RPS8, RPS9, RPSA, RRAGC, RRAS2, RRM2, RRS1, RSF1, RSL1D1, RSRC1, RTRAF, RUVBL1, RYR2, S100A10, SAP18, SCFD1, SCO1, SDC2, SDHB, SEC13, SEC23B, SEC24B, SEC24C, SEC24D, SEC61A1, SEC62, SECISBP2, SEPTIN6, SERBP1, SETDB1, SF3A2, SF3B1, SF3B3, SF3B4, SF3B5, SF3B6, SGF29, SGTA, SHOC2, SIN3A, SKA1, SKIC8, SKP1, SLC38A9, SLC9A1, SMAD2, SMAD4, SMARCA2, SMARCA4, SMARCC1, SMARCD1, SMARCE1, SMC1A, SMC2, SMC3, SMG1, SMN1, SNAPIN, SNRNP200, SNRNP70, SNRPB, SNRPB2, SNRPD1, SNRPD2, SNRPD3, SNRPF, SP1, SPAG5, SPCS2, SQSTM1, SRI, SRP19, SRP54, SRP68, SRRM1, SRSF1, SRSF6, SS18, SSR3, SSRP1, STAT1, STAT2, STAT3, STAT5A, STIP1, STRAP, STRN, STX5, SUGT1, SUPT4H1, SUPT5H, SYF2, SYK, SYNCRIP, TACC3, TADA3, TAF9, TBCD, TBCE, TBL3, TCEA1, TCP1, TET2, TFDP1, TFIP11, TGS1, THBS1, THOC7, TIMELESS, TIMM10, TIMM22, TIMM50, TIMM9, TIPIN, TJP2, TMED10, TMED2, TMED3, TMED5, TMED9, TNFRSF1A, TNPO1, TNRC6A, TOM1, TOMM70, TONSL, TOP2A, TOP2B, TOR1A, TOR1AIP1, TOR1AIP2, TP53BP1, TPI1, TPX2, TRAPPC4, TRAPPC6B, TRAPPC8, TRIP13, TRNAU1AP, TSC1, TSC2, TSLIG3A, TSR1, TSR2, TTC4, TUFM, TYK2, U2AF2, UBA52, UBAC2, UBC, UBE2C, UBE2D2, UBE2G2, UBE2Q1, UBE2S, UBL4A, UBXN1, UFC1, UMPS, UNC45A, UPF1, UQCRB, UQCRC1, UQCRC2, UQCRFS1, UQCRQ, URI1, UROD, USP14, USP19, UTP14A, UTP3, VDAC1, VIM, VMA22, VPS18, VPS72, VPS8, VTA1, WASL, WDR12, WDR18, WDR33, WDR43, WDR44, WDR48, WDR5, WDR77, WDR82, WWC1, WWTR1, XPO1, XPOT, XRCC1, XRCC3, XRCC4, XRCC5, XRN2, YAE1, YARS1, YES1, YIPF6, YJU2, YTHDC2, YWHAE, YWHAG, YWHAZ, ZC3H13, ZFC3H1, ZMAT2, ZMIZ1, ZNF593, ZW10
